Paper: PMC11774229
Gene lists read by software from the paper's tables and supplementary files (Rummagene). Names were converted to human gene symbols, whatever the organism studied; row order is not kept.

Column: FEB2-598-252-s003.docx-0-GENE
Genes (139): ARHGAP33 SOWAHA P3H3 HOXB6 LRCH2 CXCL11 RADX COL18A1 HOXA11 MYB LNP1 RFLNB ITGA7 LAMA4 STMN3 GBP4 CENPT HLX MOXD1 TMEM74 NCAM1 FRMPD1 HOXC10 PPM1E JCAD WNT5B ARHGEF25 HPCAL4 MYO1F EEPD1 DDIT4L WNT11 MPP2 ARHGAP44 LHX6 ZYG11A PRLR COLGALT2 USP44 ADAMTS17 IFI27 ARHGEF10 RNF150 ADAMTS3 CCDC106 DERL3 COL13A1 CENPV CD302 MPO ADAM12 GLDC PPP1R14A OAS2 REEP2 PCOLCE2 ADAM22 ZNF853 LARGE2 NR2F1 HIC2 TTPA PRDM8 TSNAXIP1 CHDH CDHR3 PAX6 CAND2 RARB NR6A1 SDC2 DMC1 MX1 ALPK2 JAM3 AUTS2 DIP2C ADCY1 SCARF2 MX2 UCHL1 SIX1 APBB1 SLC16A9 CXCL10 NRIP3 DNM1 SCML2 YBX2 PABPC4L COL6A1 ELOVL2 KLF17 HOXC4 CEMIP BHLHE41 GSDMA CHST4 GAREM2 KIF5C ERFE SELPLG ADAMTS15 PARVB GPAT3 IFFO1 DSCAM EYA2 MESP1 NTN1 A2M PLA2G4E MAP6D1 VSIG10L ADRA2C UNC5C DPF1 TRIM71 GFI1 CCDC74A COL25A1 ADAM23 CDH16 PELI2 SHISA2 NRARP SLC47A1 GATA2 ARHGEF6 CCDC74B CTH UAP1L1 FLNC CDK15 RPP25 TMEM121 CAPN5 CMPK2 RSPH10B2

Column: FEB2-598-252-s003.docx-2-GENE
Genes (127): OR2L2 OR2L5 CERS3 BRIP1 BUB1B DLX5 PBK TTYH1 CENPU ZNF682 MND1 GABRP EDIL3 WDHD1 RAD51AP1 MAMDC2 SEMA6D COL9A1 ZNF300 PARPBP MSANTD3-TMEFF1 FABP7 FANCI NPNT HELLS HEY2 POLE2 OBP2B GUCY1A1 TBX22 SKA3 ASPM TOP2A SYCP2 SEPTIN4 AADAT TPX2 PXDN FNDC1 KIF15 RPL24 NUF2 SGO1 EZH2 KRT15 ADGRV1 HAPLN1 KIF11 OR2L8 TMEFF1 RPS25 APBA2 KIF23 GLYATL2 TDRD12 RAPGEF4 ST8SIA6 ESCO2 THBS2 CDCA7 MYB POGLUT2 ZNF730 NETO2 ENC1 PRLR ASPN PRAME KIF20A BMPR1B VIT XRCC2 TTK CENPK VTCN1 FAM227A DLGAP5 COLEC12 PDZK1 CENPF CENPE PTH2R EPHA7 PLCH1 ELAVL2 SERPINE2 SHC4 FAM111B RASGRP1 DIAPH3 BAMBI PCLAF NUSAP1 SLC12A1 DKK1 ZNF726 VCAN H2BC7 DTL PIEZO2 GINS1 UBE2T CKS2 CENPI ST3GAL4 CDK6 TMSB15B KNL1 KIF14 ABCA13 MKI67 POSTN CDK1 NLN MELK NCAPG HORMAD1 SHCBP1 OR2AK2 PLK4 ARHGAP11A ANLN ZNF286A RPS24 BUB1 ART3 CCNB2

Column: FEB2-598-252-s003.docx-3-GENE
Genes (138): H2AX TMEM158 SERPINH1 HORMAD1 SOX11 SACK1D PBK FLVCR1 CARM1 GABRP COL27A1 NUSAP1 SUSD5 KIF15 DLX5 TMEFF1 FNDC1 CDC20 TTK MFAP2 NRTN PCDHB10 PDE9A BAMBI ZNF300 IGFBP2 PRAME KRT5 TPX2 CENPU WDFY2 BASP1 TMSB15A KRT12 CEP55 E2F7 DAPK1 IQCJ-SCHIP1 HELLS NUDT11 DTL CKS2 SOX4 NUF2 DKK1 PRELP VTCN1 LAMB1 TP53 HAPLN1 ART3 PCSK1N CCNB1 COLEC12 NDC80 COL9A2 LGR6 SPARC CDC7 FANCI SCG5 RAD51AP1 EFS KIF11 EN1 INS-IGF2 TMEM97 MSANTD3-TMEFF1 ZNF367 SLC35F3 ASPM HMMR NRARP GINS1 ZWINT MOK TMEM100 EFHD1 TOP2A NPTX2 UBE2S DLX2 UHRF1 NEK2 ARHGAP11A-SCG5 NETO2 VCAN PLAT PNMA8A MARCKSL1 MLC1 IGDCC4 CENPA SERPINE2 NPNT PRC1 CDCA7 IGF2 NRCAM CDC25B SCHIP1 KIF2C FABP7 MYB RFLNA PCDHB14 COL11A1 POLE2 NCKAP5 RRM2 COL4A2 PCLAF SOX8 ZNF286A VIT ZNF727 CDK1 CDH2 EZH2 ANLN EPHX4 KIF14 OBP2B MTHFD1L SHC4 MCM10 SCRG1 KIF20A MELK TTYH1 CENPK MCM7 DLGAP5 PDZK1 BUB1B CDKN3 RACGAP1 MIA

Column: FEB2-598-252-s003.docx-4-GENE
Genes (124): A2ML1 GLDC SPMAP2 KRT16 MCM10 CTSV DEPDC1 HOXC10 CYP1B1 QRFPR HOXC13 MLC1 ASPM GABRA5 GBX2 PIEZO2 BUB1B UHRF1 PWP2 ELAVL2 CENPE SOX11 TPX2 ANKRD1 PRSS3 SOX14 CLPS KIAA1210 SCGB1A1 KRT12 OBP2B ZNF556 ABCA13 EPHX4 KRT6C KIAA1549L SKA3 COL2A1 PCDHA2 KRT6A ALOX12B S100P ANLN OBP2A KRT81 MELK FGFBP1 UPK1B IGFL1 AKR1B10 DSG3 CENPF LIX1 ZIC1 NKX6-1 EGR4 ADORA2B CENPVL3 PLPPR3 CCDC144A MKI67 KIF18B CPA4 HOXC11 ZFP42 SIX3 KLK14 CTNND2 FNDC1 TAGLN3 CCNA1 NEIL3 DLGAP5 NDST3 CLSPN VAX1 RIMS2 MYBL2 ZNF469 DIPK1C UBE2C SKA1 GABBR2 ADAMTS16 DTL GPR158 KRT6B ROS1 FOSL1 NKX2-5 EN1 KIF14 PRAME DLL3 CKS2 GABRP HORMAD1 ACTBL2 CLPSL1 KIF4A INA NTSR1 HS6ST2 BBOX1 PAEP ZIC4 PBK SACK1D MCHR1 CXCL5 CRABP1 CENPA C6orf15 TLX1 EPHA8 AURKB TOP2A DLX2 CDCA2 PCDH8 FOXI3 BUB1 MYB POU6F2

Column: FEB2-598-252-s003.docx-5-GENE
Genes (91): ART3 TBX22 KAT7 EFHD1 SCRG1 TAS2R4 NETO2 NBEAL1 ZNF730 IL17RB CDK6 CCDC158 PLCL1 VCAN BAMBI VTCN1 PCDHB14 RASGRP1 CBX3 FABP7 LAMB1 ANKRD36 GABRP SEMA6D EIF3D CCDC14 PXDN FNDC1 SHC4 EPHA7 DPY19L2 CEP170 OR2L2 HEY2 MPPED2 NRCAM CLUL1 TMSB15B NPNT COL9A1 SYCP2 PRAME ABCA13 ELAVL2 BMPR1B ST8SIA6 PTH2R HORMAD1 CCDC144A RPL17 GCNT2 OBP2B SEPTIN4 TBC1D32 MYEF2 PCDHB3 RPS24 ZNF286A GUCY1A1 MMP16 PCDHB4 SERPINE2 LRRN1 HAPLN1 NTRK3 ZFHX4 DLX5 PDZRN3 PRLR OR2AK2 OR5P2 LGR6 AADAT OR2L8 BICC1 PDZK1 DNAH14 MYB ZNF711 OLFM4 ZNF726 RAPGEF4 MFGE8 NID1 ITGA9 KIT PCDHB10 SYCP2L RNPS1 EDIL3 VIT

Column: FEB2-598-252-s003.docx-6-ACC_GENE_SIGNATURE
Genes (26): DTL NUF2 ZNF492 BRCA2 TTK E2F7 STK26 ARNT2 PNMA8A CDC7 VCAN AGPAT5 FABP7 E2F3 C4orf46 NETO2 TMEFF1 CHODL PLXDC2 SKA3 RPP40 OBP2B PCDHB10 VTCN1 SPPL3 SOX4

Column: FEB2-598-252-s003.docx-6-ACC_GENE_SIGNATURE_1
Genes (26): CHML CENPE TFAP2A GGH DDIAS ZFP37 FLVCR1 SHC4 FNDC1 WDHD1 DIPK1C PRAME CENPK HEY2 CCDC138 HORMAD1 SERPINE2 LAMB1 POLE2 CENPU NOTCH1 GART SERPINH1 TEX14 TPST1 UBE2T

Column: FEB2-598-252-s003.docx-6-ACC_GENE_SIGNATURE_2
Genes (26): BUB1B SCHIP1 ZWILCH WDFY2 TUSC3 BMPR1B FAM216A GABRP ATIC PGAP1 ANLN SCRG1 EZH2 KIF15 TTYH1 KIF23 FAM178B TM4SF1 HAPLN3 FAT1 WEE1 AFAP1 SPARC EN1 KPNA2 PRKDC

Column: FEB2-598-252-s003.docx-6-ACC_GENE_SIGNATURE_3
Genes (26): EPHX4 CDC25B PLSCR3 SLC25A15 PRELP ART3 ZBED4 BUB1 WDR12 MLC1 NCAPG KNTC1 NUDT11 LIMK2 ZNF260 AADAT PUS7 ZNF257 ARHGEF9 MYH10 GLMN GINS1 BAMBI KIF14 ZNF239 TP53

Column: FEB2-598-252-s003.docx-6-ACC_GENE_SIGNATURE_4
Genes (25): RFC3 C1GALT1C1L ST3GAL4 COL11A1 EFHD1 MCM3 GUCY1A1 ABI2 ZNF681 NCAPG2 GUCY1B1 MATCAP2 POLR1B MYB EFNA3 CCND1 SGO2 VIT ARL9 CHD1L CTTNBP2NL PCDHB2 OLFM2 ZNF286A PCDHB3

Column: FEB2-598-252-s003.docx-6-ACC_GENE_SIGNATURE_5
Genes (26): APBA2 BZW2 MTHFD2 MTHFD1L MOK ANKRD50 RAD51AP1 CHEK1 SDC2 BICD1 DAPK1 BCL2 RASGRP1 SLC35F3 TRAM1L1 MIA NCKAP5 TOP2A ZNF300 SELENOI FANCI APBB2 PLK4 CDC42EP3 RPGRIP1L TRPS1
